Paper: PMC7156705
Source: Rummagene, which extracts columns of genes from supplementary tables. Genes are given as human symbols even where the study used another organism, and not in the table's order.

Column: 41598_2020_Article_63471.nxml--Gene_Symbol
Caption: pathway during the first period, whereas “Oxidative Phosphorylation” was the most inhibited (z-score = –**3**)  Genes (raw estimated fold change ≥2, FDR corrected P < 0.05) integrating the oxidative phosphorylation canonical pathway generated by Ingenuity Pathway Analysis (IPA) in comparisons of the early and middle stages and late and middle stagesMiddle vs. EarlyATP5F1CATP5F1BATP5POATPAF1COX11NDUFA6NDUFA9NDUFAB1NDUFS1NDUFS6NDUFV3SDHASDHBSDHCUQCRC1UQCRQ
Genes (16): ATP5F1B, ATP5F1C, ATP5PO, ATPAF1, COX11, NDUFA6, NDUFA9, NDUFAB1, NDUFS1, NDUFS6, NDUFV3, SDHA, SDHB, SDHC, UQCRC1, UQCRQ
